Paper: PMC6742416
Gene lists read by software from the paper's tables and supplementary files (Rummagene). Names were converted to human gene symbols, whatever the organism studied; row order is not kept.

Column: pgen.1007860.s002.docx-0-TF
Caption: binding sites from different cell lines. A total of 515 motif models were investigated (**S2 Table**)  All DeepBind features used in the study.(DOCX)  Click here for additional data file
Genes (466): ALX3 ALX4 AR ARID3A ARX ATF1 ATF2 ATF3 ATF4 ATF7 BACH1 BARHL2 BARX1 BATF BATF3 BCL11A BCL3 BCL6B BCLAF1 BDP1 BHLHA15 BHLHE22 BHLHE23 BHLHE40 BHLHE41 BMAL1 BRCA1 BSX CBX3 CCNT2 CDX1 CDX2 CEBPB CEBPD CEBPE CEBPG CENPB CHD1 CHD2 CLOCK CPEB1 CREB3 CREB3L1 CTBP2 CTCF CTCFL CUX1 CUX2 DBP DLX1 DLX2 DLX3 DLX4 DLX5 DLX6 DMBX1 DPRX DRGX DUXA E2F1 E2F2 E2F3 E2F4 E2F6 E2F7 E2F8 EBF1 EGR1 EGR2 EGR3 EGR4 ELF1 ELF3 ELF5 ELK1 ELK3 ELK4 EMX1 EMX2 EN1 EN2 EOMES EP300 ERF ERG ESR1 ESRRA ESRRB ESRRG ESX1 ETS1 ETV1 ETV2 ETV3 ETV4 ETV5 ETV6 EVX1 EVX2 EZH2 FEV FIGLA FLI1 FOS FOSL1 FOSL2 FOXA1 FOXA2 FOXB1 FOXC1 FOXC2 FOXD2 FOXD3 FOXG1 FOXI1 FOXJ2 FOXJ3 FOXK1 FOXL1 FOXM1 FOXO1 FOXO3 FOXO4 FOXO6 FOXP2 FOXP3 GABPA GATA1 GATA2 GATA3 GATA4 GATA5 GBX1 GBX2 GCM1 GCM2 GLI2 GLIS1 GLIS2 GLIS3 GMEB2 GRHL1 GSC GSC2 GSX1 GSX2 GTF2B GTF2F1 HDAC1 HDAC2 HDAC6 HES5 HES7 HESX1 HEY1 HEY2 HIC2 HLF HMGN3 HMX1 HMX2 HMX3 HNF1A HNF1B HNF4A HNF4G HOMEZ HOXA1 HOXA10 HOXA13 HOXA2 HOXB13 HOXB2 HOXB3 HOXB5 HOXC10 HOXC11 HOXC12 HOXC13 HOXD11 HOXD12 HOXD13 HOXD8 HSF1 HSF2 HSF4 HSFY2 ID4 IKZF1 IRF3 IRF4 IRF5 IRF7 IRF8 IRF9 IRX2 IRX5 ISL2 ISX JDP2 JUN JUNB JUND KDM5A KDM5B KLF13 KLF14 KLF16 LBX2 LEF1 LHX2 LHX6 LHX9 LMX1A LMX1B MAFF MAFG MAFK MAX MAZ MEF2A MEF2B MEF2C MEF2D MEIS1 MEIS2 MEIS3 MEOX1 MEOX2 MESP1 MGA MIXL1 MLX MLXIPL MNT MNX1 MSC MSX1 MSX2 MTA3 MTF1 MXI1 MYBL1 MYBL2 MYC MYF6 NANOG NEUROD2 NEUROG2 NFAT5 NFATC1 NFE2 NFIA NFIB NFIC NFIL3 NFIX NFKB1 NFKB2 NFYA NFYB NHLH1 NKX2-3 NKX2-8 NKX3-1 NKX3-2 NKX6-1 NKX6-2 NOTO NR2C2 NR2E1 NR2F1 NR2F2 NR2F6 NR3C1 NR3C2 NR4A2 NRF1 NRL OLIG1 OLIG2 OLIG3 ONECUT1 ONECUT2 ONECUT3 OTX1 OTX2 PAX1 PAX2 PAX3 PAX4 PAX5 PAX6 PAX7 PAX9 PBX3 PDX1 PHF8 PHOX2A PHOX2B PITX1 PITX3 PKNOX1 PKNOX2 PML POLR2A POLR3A POU1F1 POU2F1 POU2F2 POU2F3 POU3F1 POU3F2 POU3F3 POU3F4 POU4F1 POU4F2 POU4F3 POU5F1 POU5F1B POU6F2 PRDM1 PRDM4 PROP1 PROX1 PRRX1 PRRX2 RAD21 RARA RARB RARG RAX RAX2 RBBP5 RCOR1 REST RFX2 RFX3 RFX4 RFX5 RHOXF1 RORA RUNX2 RUNX3 RXRA RXRB RXRG SAP30 SCRT1 SCRT2 SETDB1 SHOX SHOX2 SIN3A SIRT6 SIX5 SMAD3 SMARCB1 SMC3 SNAI2 SOX10 SOX14 SOX15 SOX18 SOX2 SOX21 SOX4 SOX7 SOX8 SOX9 SP1 SP2 SP3 SP4 SP8 SPDEF SPI1 SPIB SPIC SREBF2 SRF SRY STAT3 STAT5A SUPT20H SUZ12 TAF1 TAF7 TAL1 TBL1XR1 TBP TBR1 TBX1 TBX15 TBX19 TBX2 TBX20 TBX21 TBX4 TBX5 TBXT TCF12 TCF3 TCF4 TCF7L1 TCF7L2 TEAD1 TEAD3 TEAD4 TEF TFAP2A TFAP2B TFAP2C TFAP4 TFCP2 TFE3 TFEB TFEC TGIF1 TGIF2 TGIF2LX THAP1 THRA THRB TP63 TRIM28 UBTF UNCX USF1 USF2 VAX1 VAX2 VDR VENTX VSX1 VSX2 WRNIP1 XBP1 YY1 YY2 ZBED1 ZBTB18 ZBTB33 ZBTB49 ZBTB7A ZBTB7B ZBTB7C ZEB1 ZIC1 ZIC3 ZIC4 ZKSCAN3 ZNF143 ZNF217 ZNF232 ZNF263 ZNF274 ZNF282 ZNF410 ZNF524 ZNF713 ZNF740 ZNF75A ZNF784 ZSCAN16 ZSCAN4
